Paper: PMC7678220
Source: Rummagene, which extracts columns of genes from supplementary tables. Genes are given as human symbols even where the study used another organism, and not in the table's order.

Column: 12881_2020_1170_MOESM1_ESM.xlsx-Tabelle1-Supplemental_data
Caption: with the TruSight Cardio Panel (Illumina) consisting of 174 genes with known cardiac associations (**supplementary information**)  Additional file 1. List of genes included in the TruSight Cardio Panel (Illumina)
Genes (41): APOA4, ANKRD1, CTF1, CACNB2, CBS, ACTA1, DOLK, ACTC1, ANK2, CSRP3, CACNA1C, APOA5, CALR3, CETP, BRAF, COL5A1, ACTN2, ACTA2, DES, CASQ2, CREB3L3, COL5A2, ABCG5, ABCC9, ABCG8, CRELD1, BAG3, AKAP9, CRYAB, DMD, CAV3, DNAJC19, APOB, CALM1, ALMS1, COX15, APOE, CACNA2D1, COL3A1, APOC2, CBL

Column: 12881_2020_1170_MOESM1_ESM.xlsx-Tabelle1-Unnamed_1
Genes (41): KCNJ8, DSG2, KCND3, FXN, GATAD1, FHL2, FKTN, KCNE2, ILK, DPP6, GLA, FBN1, GAA, KCNE3, EFEMP2, JUP, FHL1, HCN4, KCNJ2, KCNA5, DSP, JAG1, DSC2, KCNH2, GPIHBP1, EMD, JPH2, KCNE1, HADHA, GJA5, HRAS, ELN, EYA4, KCNJ5, HSPB8, DTNA, FBN2, FKRP, GCKR, GPD1L, HFE

Column: 12881_2020_1170_MOESM1_ESM.xlsx-Tabelle1-Unnamed_2
Genes (41): PCSK9, MAP2K1, MYLK, MYH7, NKX2-5, LAMP2, PRKAR1A, MYOZ2, NRAS, NODAL, PDLIM3, LDLRAP1, LAMA2, KLF10, CAVIN4, MYLK2, MYH6, PRKAG2, NEXN, PRDM16, LMNA, LPL, LTBP2, MYO6, LMF1, MAP2K2, MYPN, MYL2, NPPA, MYH11, PKP2, LDB3, PLN, LDLR, KRAS, LAMA4, MYL3, NOTCH1, KCNQ1, MYBPC3, MIB1

Column: 12881_2020_1170_MOESM1_ESM.xlsx-Tabelle1-Unnamed_3
Genes (40): TNNC1, TBX20, TPM1, SCN1B, SGCD, SNTA1, TCAP, SCO2, TNNT2, SGCB, RAF1, TBX3, SCN5A, TGFB2, RANGRF, SHOC2, SGCG, SREBF2, SLC25A4, TGFB3, TBX5, SMAD3, SOS1, TGFBR2, TMPO, RYR2, TGFBR1, PTPN11, SCN2B, SELENON, TNNI3, SLC2A10, SCN3B, SALL4, RYR1, SMAD4, RBM20, SDHA, TMEM43, SCN4B

Column: 12881_2020_1170_MOESM1_ESM.xlsx-Tabelle1-Unnamed_4
Genes (10): TRDN, TRIM63, ZIC3, TRPM4, TXNRD2, ZBTB17, VCL, ZHX3, TTR, TTN
